Paper: PMC6050658
Gene lists read by software from the paper's tables and supplementary files (Rummagene). Names were converted to human gene symbols, whatever the organism studied; row order is not kept.

Column: 12967_2018_1578_MOESM2_ESM.xlsx-Table_S2-Unnamed_1; 12967_2018_1578_MOESM2_ESM.xlsx-Table_S2-Unnamed_2
Caption: did not filter out any “low-quality” genes and cells as described above and previously [1**2**]  Additional file 2: Table S2. Marker genes used for identifying PBMC subpopulations
Genes (25): CCR10, CD14, CD3D, CD3E, CD4, CD79A, CD79B, CD8A, FCER1A, FCGR3A, GNLY, GZMB, HBG1, HBG2, ID3, IL7R, LYZ, MS4A1, MS4A7, NKG7, PF4, PPBP, S100A8, S100A9, TNFRSF18
